Paper: PMC6849226
Source: Rummagene, which extracts columns of genes from supplementary tables. Genes are given as human symbols even where the study used another organism, and not in the table's order.

Column: 12875_2019_Article_1036.nxml--Unnamed_0
Caption: no significant differences were detected between groups in terms of overall job satisfaction (Table **3**)  Non-adjusted evolution analysis of Font-Roja Questionnaire’s punctuations of 38 GPs depending on intervention group (2016–2017)PreF1F2F3F4F5F6F7F8F9Total
Genes (7): F3, F8, F9, ATP5PF, F2, F7, F5
